Paper: PMC7331074
Source: Rummagene, which extracts columns of genes from supplementary tables. Genes are given as human symbols even where the study used another organism, and not in the table's order.

Column: ao0c01545_si_002.xlsx-Core-analysis-Symbol
Caption: ao0c01545_si_002.xlsx
Genes (9): AKT1, CUL3, IL6, IRF3, NLRP3, RPS6, STAT1, STING1, TBK1
